Paper: PMC3063316
Gene lists read by software from the paper's tables and supplementary files (Rummagene). Names were converted to human gene symbols, whatever the organism studied; row order is not kept.

Column: pone.0018129.s001.doc-0-Gene_Name
Caption: A-to-I editing sites were predicted to alter the SF2/ASF, SC35 and SRp40 ESE motifs (**Table S1**)  (DOC)  Click here for additional data file
Genes (5): EFHC1 EIF3H LYNX1 RPS23 SYNPO
